Source: Rummagene, which extracts columns of genes from supplementary tables. Genes are given as human symbols even where the study used another organism, and not in the table's order.

Genes (9): ELAVL1, FMR1, IGF2BP1, KHSRP, MEX3A, MSI1, MSI2, RBM3, RBM47
Column: ijms-27-00205.nxml-Table_1-RBP

Genes (7): APC, AXIN1, CTNNB1, DKK1, LEF1, LGR5, LRP6
Column: ijms-27-00205.nxml-Table_1-Targets

Paper: PMC12785620
